Paper: PMC4495182
Gene lists read by software from the paper's tables and supplementary files (Rummagene). Names were converted to human gene symbols, whatever the organism studied; row order is not kept.

Column: BMRI2015-561819.pdf-3-Gene_name
Genes (13): VCL, MYL3, RBM20, ACTN2, MYH7, TNNT2, LMNA, SCN5A, MYH6, MYPN, TNNI3, LAMA4, LDB3
